Paper: PMC6415770
Gene lists read by software from the paper's tables and supplementary files (Rummagene). Names were converted to human gene symbols, whatever the organism studied; row order is not kept.

Column: v1.xml-Table_3-Unnamed_0
Genes (6): IL1B MAGI2 NRG1 PDLIM5 SLC18A1 TDRD3

Column: v1.xml-Table_3-Unnamed_2
Genes (6): CRABP1 DUSP1 FBXO28 FHIT PLAGL1 TFPI2
